Gene lists read by software from the paper's tables and supplementary files (Rummagene). Names were converted to human gene symbols, whatever the organism studied; row order is not kept.

Genes (15): PPP2R2C, SFRP2, NEFM, CAV1, NEFH, NEFL, TFE3, TPBG, EEF1A2, OPLAH, ABHD17A, BRD4, TCF7L2, CELF4, KCNA1
Column: v1.xml-Table_2-GeneSymbol

Genes (12): CAMK2A, TCF7L2, SFRP2, KCNA1, PCP4, CALB1, NEFM, PPP2R2C, CRYAB, CAV1, BRD4, EEF1A2
Column: v1.xml-Table_4-Marker

Paper: PMC2613947
